Paper: PMC6713430
Source: Rummagene, which extracts columns of genes from supplementary tables. Genes are given as human symbols even where the study used another organism, and not in the table's order.

Column: ijmm-44-04-1243.nxml--A_Top_10_upregulated_genes
Caption: Fig. S1. The results of DC and MCODE of DEGs analysis are summarized in **Table IV**  Results of Degree Centrality and MCODE analysisISG15OASLIRF7DDX58IFIH1IFIT1IFIT3HERC5IRF9MX2IFIT2RSAD2UBE2L6IFI35XAF1HERC6IFI44IFI44LDDX60RTP4ISG20USP18DHX58SP110CXCL10EIF2AK2BST2IFIT5IFITM1TRIM22PLSCR1SAMD9
Genes (10): IFITM1, IFIT2, OASL, CXCL10, IFI44L, HERC5, RSAD2, ISG20, IFIT1, IFIT3

Column: ijmm-44-04-1243.nxml--Symbol
Genes (32): RIGI, EIF2AK2, IFI44, IFIH1, RTP4, ISG15, SP110, IFIT1, ISG20, HERC5, MX2, DDX60, CXCL10, IRF7, UBE2L6, IFIT5, DHX58, IFI44L, IFITM1, BST2, RSAD2, IRF9, USP18, PLSCR1, IFIT3, IFI35, OASL, XAF1, IFIT2, SAMD9, TRIM22, HERC6
